Gene lists read by software from the paper's tables and supplementary files (Rummagene). Names were converted to human gene symbols, whatever the organism studied; row order is not kept.

Genes (124): ARMCX6, ILF3, UBAP2L, TMSB10, SFN, CNOT11, ZNF195, CCT6A, RPL8, ENTPD6, MAD2L1, FAM117B, RALGAPB, STK38, CAPRIN1, LAD1, CSNK2A1, ANXA2, LRRC1, FANCI, MCM3, SPDL1, ANLN, TOP6BL, MYO10, SS18, GRB7, MYO19, CDKN3, ATP1A1, EFTUD2, PAK1, LMNB1, CTNND1, ADAM9, GAPDH, CDS1, MAPK1, CBX3, KRT7, LIN9, COL1A1, TNFRSF21, MFSD6, LAMC2, PLCB3, SPATS2, SRC, PPP4R1, CD151, DCTN5, SEZ6L2, UBE2Z, IGSF3, PTBP1, SOX4, GGCT, LCOR, MCM7, FGD6, ATP8B1, VASP, CYB5B, XPNPEP1, ATIC, EPCAM, RIPK2, YWHAZ, NIPBL, RRM1, TES, MASTL, CUX1, CASP2, KRT8, KRTCAP3, SPINT2, FNBP1L, CASK, FANCD2, CSTB, PKM, SHKBP1, SMARCA5, CSE1L, PDE7A, SUZ12, CCNB1, VEZT, METAP1, CKAP5, FAP, BROX, DHX9, CDC20, CDK7, RCC1, MANBA, DDX39A, SPINT1, PSEN1, HNRNPAB, TUFT1, ALDOA, SERPINB1, DDR1, E2F3, ERO1A, SDCBP2, RRM2, FLVCR1, EHF, TAGLN2, TPR, NUP62, ELF3, LAMB3, LCMT1, DTX2, HMMR, KANSL1, STK26, EZH2, VPS13C
Column: peerj-09-11067-s005.xlsx-Sheet1-Up-regulated_genes
Caption: List of common up and down-regulated DEGs  Click here for additional data file

Genes (102): GSTA5, MT1A, APOF, EFHD1, MTTP, CUX2, MASP2, DCXR, F9, SLC25A47, MAT1A, SDS, SERPINA10, ZBTB16, TF, SLC22A1, EDNRB, ADH1B, CRAT, CYP4A11, FCN3, HSD17B6, SLC25A18, CD36, SLC13A5, EHHADH, FZD4, KCNN2, KHK, C6, KCNJ8, FGA, FXYD1, ITIH1, CYP8B1, MT1H, CLDN14, APOC3, ADRA1A, SPRYD4, SERPIND1, MT1M, EPAS1, TAT, DPYS, F11, ACOX2, MT1F, APOA5, AMDHD1, KNG1, AKR1C4, MT1E, ADHFE1, ANG, ACSM2B, F12, SLC25A15, HAO2, G6PC1, TTR, GLYAT, PKLR, MT1X, FETUB, SLC10A1, SORBS1, INMT, RBP4, PIPOX, PRODH2, HSD11B1, GNMT, SHMT1, SLC22A7, GLS2, MT1G, OXT, FABP1, MTHFD1, KLF15, C7, UGT2B11, SRD5A2, H6PD, HPX, SAA4, SLC16A2, AHSG, HAMP, CIDEB, HGFAC, GPC6, UPB1, UGT2B10, CXCL12, APOC2, RHOB, KCNMA1, CTH, GPER1, C9
Column: peerj-09-11067-s005.xlsx-Sheet1-Down-regulated_genes
Caption: List of common up and down-regulated DEGs  Click here for additional data file

Paper: PMC7980698
